Source: Rummagene, which extracts columns of genes from supplementary tables. Genes are given as human symbols even where the study used another organism, and not in the table's order.

Genes (20): ATRX, BCOR, BRAF, CDKN2A, CHD7, CREBBP, EGFR, FGFR1, KRAS, MET, NBN, NF1, NTRK2, PDGFRA, PIK3CA, PTEN, PTPN11, SETD2, TERT, TP53
Column: 401_2024_2766_MOESM1_ESM.xlsx-Supplementary_Table_3-Unnamed_2

Paper: PMC11258072
